Paper: PMC9763376
Source: Rummagene, which extracts columns of genes from supplementary tables. Genes are given as human symbols even where the study used another organism, and not in the table's order.

Column: 41598_2022_24597_MOESM3_ESM.xlsx-Sheet1-Target_Ensembl; 41598_2022_24597_MOESM3_ESM.xlsx-Sheet1-Target_Symbol
Caption: Supplementary Information 3
Genes (119): ADAM9 AFF4 AGO2 AGO3 AOC3 ARGLU1 ARID5B ARK2N AVPR1A BCLAF3 BRWD3 BTBD1 BZW1 C8orf33 CBX5 CHMP2B COASY COL19A1 COQ10B CRK CRNKL1 CSGALNACT1 CSNK1G3 CSRNP3 CXCL12 CYLD DCAF17 DSG2 DSPP DVL3 ELK4 ERCC6 ERGIC2 FOXO3 FYB1 GABRA4 GALNT4 GATM GLUD1 GPBP1 GRIK5 HNRNPDL HOXB6 HOXC8 IFIT1 IL6R ITSN2 KIF1B L2HGDH LEPROT LIN54 LONRF3 MAPK8 MBD2 METTL8 MMP7 MR1 MRPL58 MYBL1 MYC MYCBP2 MYCN NAA50 NAPG NCOA3 NOLC1 NPTX1 NR2C2 NR3C1 NUFIP2 PGM3 PLAG1 POC1B-GALNT4 POFUT1 PPIF PSAT1 PTPN7 SCAMP1 SEMA7A SERF1A SERF1B SETD5 SLAIN2 SLC12A6 SLC45A3 SMARCC2 SMG1 SNRPF SNX10 SOCS3 SON SPIN4 SPRED1 SPTY2D1 SRSF11 TFRC TMEM100 TMEM182 TMOD3 TRIM8 TTC8 UGT8 VAPA VEGFA VMA21 WNK1 XTBD1 ZBTB18 ZBTB41 ZBTB7A ZFP36 ZFP62 ZNF180 ZNF223 ZNF326 ZNF460 ZNF566 ZNF703 ZXDA
